Paper: PMC13278431
Source: Rummagene, which extracts columns of genes from supplementary tables. Genes are given as human symbols even where the study used another organism, and not in the table's order.

Column: ppat.1014314.s001.xlsx-p_0_05-Gene
Genes (1147): AARS1 ABCA3 ABCC8 ABCD1 ABHD10 ABHD17A ABTB2 ACACA ACAD9 ACE ACO2 ACOT1 ACSL6 ACSS1 ACSS2 ACTN4 ACTR3 ACTR3B ADAM11 ADAM19 ADAT2 ADCK5 ADCY3 AFAP1 AFDN AFG1L AGAP1 AGAP2 AGAP3 AGK AGPAT4 AHCTF1 AKAP7 AKAP9 AKR1E2 ALDH18A1 ALKBH6 ALS2 AMER3 AMPD2 AMPH ANK2 ANK3 ANKRD27 ANKS1B ANKZF1 ANPEP ANXA11 AOX1 AP1M1 AP2A1 AP2A2 AP3B2 AP3S1 AP3S2 AP5M1 APLP2 APPL1 AQR ARB2A ARCN1 ARFGAP1 ARFGEF1 ARFGEF3 ARFIP2 ARHGAP12 ARHGAP21 ARHGAP23 ARHGEF10 ARHGEF11 ARHGEF12 ARHGEF2 ARID1A ARID2 ARL5B ARPC4 ASAP2 ASCC3 ASPNAT ATG13 ATP13A1 ATP1A3 ATP2A2 ATP2B2 ATP2B4 ATP6V0C ATRN ATXN2L AUH AZI2 B3GAT2 BAG1 BAG5 BAIAP2 BBC3 BBS2 BCAT1 BCKDK BEGAIN BEND3 BET1L BID BIN1 BIRC6 BLTP3A BLTP3B BMP1 BNIP1 BNIP3 BRINP2 BSN BST2 C1QC C2CD5 CABIN1 CACNA1B CACNA1C CACNA2D3 CADPS CADPS2 CALB1 CAMK4 CAMKV CAMSAP1 CAND1 CAPN2 CARMIL3 CASK CASKIN1 CC2D1A CC2D2A CCAR2 CCDC149 CCDC177 CCDC22 CCDC88A CCDC91 CCDC92 CCPG1 CCT8 CD109 CD2BP2 CD320 CDC16 CDC42 CDH10 CDH5 CDH8 CDK11B CDK14 CDK17 CDK5RAP3 CDKL5 CEBPZOS CELSR2 CEP170B CEP250 CEP97 CFL2 CHCHD7 CHKB CHMP5 CHTOP CIC CILP CKAP4 CKAP5 CLASP1 CLASP2 CLIC1 CLIP1 CLIP2 CLSTN3 CLTC CLUH CMC1 CNKSR2 CNNM1 CNOT11 CNP CNPY3 CNTNAP1 CNTNAP2 COA7 COG4 COPA COPB2 COPZ1 COQ4 COQ5 COQ8A COQ9 CORO2A COX4I1 CPD CPE CPNE3 CPNE7 CPOX CPSF6 CRISPLD2 CRK CRMP1 CROCC CRTAC1 CSMD1 CSMD3 CSNK1G3 CTBP1 CTNNA2 CTSB CTTN CTTNBP2 CUL4B CXCR4 CXXC1 CYB5R4 CYFIP2 CYP46A1 DAAM1 DAGLA DAP3 DCAF6 DCAF8 DCPH1 DCTN1 DDX39A DDX3X DDX47 DDX5 DENND4A DENND6A DGAT1 DGKI DGKZ DHRS7 DHX30 DHX57 DHX9 DIP2B DIPK1A DIPK1B DIS3 DLD DLG2 DLG3 DLG4 DLGAP3 DLGAP4 DMAC1 DMXL1 DMXL2 DNAJB4 DNAJC10 DNAJC11 DNAJC13 DNAJC3 DNAJC6 DNAJC8 DNAL1 DNM1L DNM2 DOC2A DOCK9 DPP3 DPP6 DST DTX3 DTYMK DUS2 DYM DYNC1H1 DYNC2LI1 ECEL1 ECPAS EDC3 EEA1 EEF1D EEIG1 EFNB1 EIF2B4 EIF2S2 EIF6 ELAVL2 ELMO1 ELOVL5 ELP1 EMC1 EMSY ENC1 ENO1 ENTPD4 EP300 EPB41 EPB41L3 EPDR1 EPG5 EPHB2 EPHX4 EPM2AIP1 EPRS1 ERAP1 ERC2 ERCC2 ERMP1 ERO1A ESYT1 ETFDH ETHE1 EVI5L EXOC1 EXOC5 EXOSC3 EXOSC8 F3 FAM120A FAM171A1 FAM184A FAM91A1 FARSB FASN FBXL17 FBXO25 FBXO3 FBXO42 FBXO7 FBXW11 FCHSD2 FGB FGF13 FITM2 FKBP15 FLII FLNB FLRT3 FMN2 FNBP1 FNDC3B FPGT FUNDC2 FXR1 FZR1 GABARAPL1 GABBR1 GALNT10 GALNT17 GALNT2 GAN GBA2 GDPGP1 GFM1 GFUS GGA1 GIPR GLB1L GLCE GLS2 GMPR2 GNAS GNG7 GNL1 GNPTG GOLGA3 GOLGA4 GOLGA7B GOLGB1 GOLT1B GOT1 GPAA1 GPC1 GPD1 GPD1L GPD2 GPHN GPR158 GPR3 GPRASP1 GPRIN1 GRIA2 GRID1 GRIN1 GRIN2B GRIP2 GSDME GSPT2 GTF2E2 GTF2H2 GTPBP8 GUF1 GZF1 HABP4 HACD3 HAPLN4 HCLS1 HCN4 HDAC4 HDGFL3 HDLBP HEATR1 HERC2 HGSNAT HIP1 HK1 HMGN3 HNRNPK HNRNPUL1 HOMER2 HOOK1 HSD17B4 HSP90AB1 HSPA4 HSPA5 HTT HUNK HUWE1 HYCC2 IARS1 IARS2 ICAM5 IDE IDH3A IFT52 IFT74 IGBP1 IGDCC4 IGF2BP1 IGSF3 IKBKG IMMT INF2 ING4 INPP4A INPP5J INSR INTS11 INTS4 IPO5 IPO8 IQSEC1 ISCU ITGA1 ITGA2 ITGA4 ITGA5 ITGAV ITM2C ITPKA ITSN1 JCAD JPH3 KALRN KAT2A KCNA1 KCNA4 KCNC4 KCNH1 KCNQ5 KCTD10 KCTD5 KDM4A KHSRP KIAA0319 KIAA1217 KIDINS220 KIF1A KIF1B KIF21B KLC1 KLC2 KLHDC3 KLHL8 KPNA2 L1CAM L2HGDH L3HYPDH LACTB LAMA5 LAP3 LARP4B LARP7 LARS1 LARS2 LASP1 LBR LDHA LEMD3 LETM1 LGALSL LINGO1 LIX1 LMNB1 LMNB2 LMTK1 LMTK2 LONP1 LONRF3 LRFN1 LRFN2 LRRC24 LRRC4B LRRC58 LRRC8A LSAMP LSM12 LSM14B LSS LYAR LYPLAL1 LYST LZTFL1 MACF1 MACROH2A1 MAD1L1 MADD MAGED1 MAGI1 MAN1A2 MAP1A MAP1B MAP2 MAP2K1 MAP4 MAP6 MAP7D1 MAP7D2 MAP9 MAPDA MAPK3 MAPK8IP3 MAPRE3 MARK2 MAST1 MAT2B MBD2 MBNL1 MCM3AP MCTP1 MDGA2 MDN1 MED4 METTL21A METTL3 MFHAS1 MFN1 MFSD1 MFSD8 MGA MGAT4B MGLL MGRN1 MIA3 MIB1 MINK1 MIPEP MMS19 MOB1B MOCS3 MOGS MORF4L2 MPDZ MPHOSPH8 MPP2 MPRIP MPST MRPL38 MRPL43 MRPL46 MRPL53 MRPL55 MRPS18B MRPS31 MRPS9 MT-CO3 MTDH MTFP1 MTMR6 MTSS1 MTUS2 MYADM MYCBP2 MYH10 MYH14 MYH9 MYO1C MYO5A MYO6 MYO9A MYPOP NACAD NADK2 NAGLU NAMPT NAP1L3 NAV1 NAV2 NAV3 NBEA NCAM2 NCBP1 NDFIP2 NDUFA10 NDUFA12 NEBL NECAB2 NECAP1 NECTIN1 NEDD4L NEFH NEGR1 NEO1 NES NEU1 NF1 NFASC NFIX NFKB2 NHERF2 NHSL3 NIPA1 NIPBL NIT2 NKRF NME7 NOMO1 NOP58 NOVA2 NPLOC4 NPM3 NPTX1 NPTXR NRDC NRXN1 NSFL1C NSMCE3 NSUN4 NT5DC2 NT5DC3 NTM NUBPL NUDC NUDT16L1 NUDT9 NUMA1 NUMBL NUP133 NUP205 NUP214 NUP58 NUP93 NUP98 NUPR1 NWD2 NXPH2 OBSCN OCIAD2 OGFOD3 OGT OLFM2 OPA1 ORAI1 ORC1 OS9 OSBP OSBPL8 OTUD7A OXLD1 OXR1 PABPC4 PACS1 PACSIN1 PAK1 PALM PALM2AKAP2 PARD6B PARP14 PCCA PCDH1 PCDH10 PCDH9 PCDHA10 PCDHA11 PCDHAC2 PCDHGA10 PCDHGB6 PCLO PCM1 PCOLCE PCYOX1L PCYT2 PDCD6IP PDE12 PDE1A PDE1B PDE2A PDLIM1 PDP1 PDS5B PEAK1 PEX19 PEX5L PFAS PFKL PGAM5 PGLS PGM1 PGM2L1 PHACTR1 PHF5A PHF6 PHLDB1 PI4KA PIGT PIK3R1 PIK3R2 PITPNM1 PITRM1 PKM PLA2G6 PLAA PLCB1 PLD3 PLEC PLEKHA5 PLEKHA6 PLEKHG4 PLPPR2 PLS3 PLSCR3 PLXNA2 PLXNA4 PLXNB2 PLXNC1 PM20D1 PMPCA PNMA3 PNN PNOC PNPLA6 PNPO PODXL POGZ POLR2A POLR3E PON2 POP1 PPFIA2 PPFIA3 PPFIA4 PPIL3 PPM1A PPM1B PPP1R12C PPP1R13L PPP1R16B PPP1R18 PPP1R1B PPP1R37 PPP1R7 PPP1R9A PPP1R9B PPP2R2C PPP2R5D PPP4R2 PPP4R4 PPP5C PPP6R3 PPTC7 PREP PREX1 PRKAB2 PRKCG PRMT5 PRNP PRP4K PRPF3 PRPF31 PRPF40A PRPF8 PRRC2B PRRC2C PRRT1 PSD3 PSEN1 PSMA7 PSMC2 PSMD2 PSMD3 PSMD5 PSMG1 PTDSS1 PTGR3 PTMS PTPA PTPN11 PTPN23 PTPN5 PTPRE PTPRF PTPRJ PTPRN PTPRN2 PYURF QRSL1 RAB11FIP2 RAB11FIP5 RAB2A RAB3GAP2 RAB7A RAB9B RABGAP1 RAD50 RADIL RALGAPB RANBP2 RAP1GAP2 RAP2A RAPGEF4 RARS1 RARS2 RASA3 RASGEF1A RB1CC1 RBBP9 RBL2 RBM10 RBM12 RBM17 RBMX2 RCBTB1 RCBTB2 RCN1 REXO4 RFC3 RFX3 RGMA RGS12 RGS6 RHOT1 RIDA RIMBP2 RIOX1 RIOX2 RMDN3 RMND1 RNF139 RNF141 ROBO4 ROCK2 RPL18 RPL19 RPL27A RPL31 RPL4 RPL6 RPN1 RPRD1A RPS12 RPS13 RPS25 RPS6KC1 RRBP1 RRP1 RRP12 RSBN1L RTN2 RTN3 RUFY1 RUFY2 RYR2 RYR3 S100A1 SAFB SAMD4A SAMM50 SART1 SBDS SBF1 SCAI SCAMP3 SCAP SCG2 SCHIP1 SCN1B SCRN1 SDSL SEC16A SEC23IP SEC24A SEL1L SELENOI SEMA3E SEMA4F SEMA5A SEMA7A SEZ6 SF1 SF3B2 SF3B3 SF3B4 SFN SFXN1 SH2D3C SH3BGRL SH3GLB2 SH3KBP1 SHANK1 SHANK3 SHB SHPRH SIDT2 SIGMAR1 SIPA1L1 SIPA1L3 SIRT5 SLC12A2 SLC17A5 SLC17A7 SLC24A2 SLC25A29 SLC25A32 SLC25A35 SLC25A42 SLC25A46 SLC29A1 SLC29A2 SLC2A13 SLC35A4 SLC35A5 SLC38A1 SLC39A6 SLC45A1 SLC5A3 SLC6A1 SLC9A6 SLC9A8 SLIT1 SLK SMAD1 SMARCA5 SMARCAL1 SMC1A SMIM20 SNCB SND1 SNPH SNRK SNRNP200 SNRNP40 SNRNP70 SNRPD1 SNRPD3 SNX11 SNX12 SNX14 SNX15 SNX4 SOBP SON SORBS2 SORCS2 SPAG9 SPECC1 SPG7 SPPL2B SPRED2 SPTAN1 SPTB SPTBN1 SRCIN1 SRGAP1 SRGAP3 SRP72 SRRT SRSF1 SRSF11 SRSF9 SSR1 ST3GAL3 ST8SIA5 STAG2 STIM1 STK24 STMN3 STMN4 STON2 STRBP STRIP1 STRN STRN4 STT3A STX16 STX17 STX18 STXBP4 STXBP5 STXBP5L SUOX SUPT6H SUSD4 SUZ12 SVBP SYNE1 SYNJ1 SYNPO SYT17 SYT5 TAB1 TACC1 TAF6L TANGO2 TARS1 TARS2 TARS3 TBC1D22B TBC1D5 TBCD TBL1XR1 TBL3 TCEA1 TCEAL5 TCERG1 TCIRG1 TECPR1 TELO2 TENM4 TF TFIP11 THOC2 THYN1 TIMM50 TIPE3 TJP1 TKFC TLK2 TLL1 TM9SF1 TMA7 TMCC2 TMEM109 TMEM121B TMEM168 TMEM209 TMEM87A TMF1 TNK2 TOM1L2 TPM3 TPM4 TPP2 TPR TRAPPC10 TRAPPC8 TRAPPC9 TRIM23 TRIM47 TRIM67 TRIM9 TRIO TRIP11 TRMT10C TRMT1L TRPC4 TRPV2 TSLIG3A TSLIG3C TTC17 TTC39B TTC39C TTLL12 TUBA4A TUBGCP4 TULP3 TULP4 TXNDC16 TYK2 TYW1 UBA6 UBASH3B UBE2F UBE2O UBR4 UBTD2 UFSP2 UGGT1 ULK1 UNC13A UPF1 UPP1 USP12 USP24 USP25 USP32 USP39 USP9X VAMP2 VARS2 VCP VCPKMT VDAC1 VEZT VPS13A VPS13B VPS13C VPS26B VPS33B VPS50 VPS51 VPS53 WAS WASHC5 WBP2 WDR44 WDR48 WDR7 WDR81 WFS1 WIPF2 WIPF3 WNK2 WNT7B WSB2 XPO7 XRN1 YARS1 YBX1 YWHAG YWHAZ ZBTB16 ZBTB45 ZCCHC7 ZDBF2 ZDHHC17 ZDHHC21 ZFR ZFYVE21 ZMAT2 ZMYM4 ZMYND11 ZMYND8 ZNF207 ZNF219 ZNF385A ZNF414 ZNF518A ZNF740 ZNF771 ZRANB2

Column: ppat.1014314.s002.xlsx-DE_matrix_Phosphoproteomics-Gene
Genes (1994): AAGAB AAK1 AARS1 ABCC3 ABCF1 ABI1 ABI2 ABI3 ABL2 ABLIM1 ABLIM2 ABLIM3 ABR ACACA ACAP2 ACBD5 ACIN1 ACLY ACO2 ACOT1 ACSL4 ACTR3 ADAM22 ADAM9 ADAMTS6 ADCY2 ADCY5 ADCY9 ADD1 ADD2 ADD3 ADGRA1 ADGRB1 ADGRB2 ADGRB3 ADGRL1 ADGRL2 ADGRL3 ADRA2A ADRB1 AFAP1 AFDN AFF4 AFTPH AGAP1 AGAP2 AGFG1 AGRN AHCYL2 AHDC1 AHI1 AHNAK AHNAK2 AKAP1 AKAP12 AKAP13 AKAP5 AKT1 AKT1S1 ALDOA ALMS1 ALS2 AMER2 AMPH ANAPC1 ANAPC2 ANAPC4 ANK2 ANK3 ANKIB1 ANKRD13D ANKRD17 ANKRD34A ANKRD34B ANKRD35 ANKRD50 ANO5 ANP32A ANP32B AP1G1 AP1S1 AP3B2 AP3D1 APBA1 APBA2 APBB1 APC APC2 APEX1 API5 APPL1 APPL2 AQP4 AQP9 ARAF ARFGAP1 ARFGAP2 ARFGEF1 ARFGEF2 ARFGEF3 ARFIP2 ARGLU1 ARHGAP1 ARHGAP12 ARHGAP17 ARHGAP21 ARHGAP23 ARHGAP32 ARHGAP33 ARHGAP35 ARHGAP39 ARHGAP44 ARHGAP5 ARHGDIA ARHGEF1 ARHGEF11 ARHGEF12 ARHGEF2 ARHGEF25 ARHGEF26 ARHGEF4 ARHGEF40 ARHGEF6 ARHGEF7 ARID1A ARMC10 ARMCX3 ARPC5L ARPP19 ARR3 ARVCF ASAP1 ASB3 ASCC3 ASPH ASPSCR1 ASTN1 ATAT1 ATCAY ATE1 ATF2 ATG16L1 ATG2B ATG9A ATL1 ATN1 ATP1A1 ATP1A2 ATP1A3 ATP1B1 ATP2B1 ATP2B2 ATP2B3 ATP2B4 ATP5MC1 ATP6V0A2 ATP7A ATP8A1 ATP8A2 ATRX ATXN1 ATXN10 ATXN2 ATXN2L ATXN7L3B AUP1 AVL9 AXIN1 BAG3 BAG6 BAIAP2 BASP1 BCAN BCKDHA BCL11A BCL2L13 BCL7A BCL9 BCLAF1 BCR BEGAIN BIN1 BLTP1 BLTP3A BLTP3B BMPR2 BNIP1 BNIP3 BOD1L1 BORCS5 BRAF BRD2 BRD8 BRD9 BRF1 BRINP3 BRSK1 BRSK2 BSG BSN BTBD10 BUD13 C2 C2CD2 C2CD2L C2CD5 CABLES2 CABP1 CACNA1A CACNA1B CACNA1C CACNA1E CACNA1H CACNB1 CACNB2 CACNB3 CACNG8 CAD CADM1 CADM3 CADPS CAMK1 CAMK2A CAMK2B CAMK2G CAMKK1 CAMKK2 CAMKV CAMLG CAMSAP1 CAMSAP2 CAMSAP3 CANX CAP2 CAPZB CARHSP1 CARMIL2 CARMIL3 CARS1 CASC3 CASK CASKIN1 CASP3 CBARP CBL CBX3 CBX5 CBY1 CC2D1A CCAR2 CCDC110 CCDC12 CCDC177 CCDC22 CCDC25 CCDC43 CCDC6 CCDC85A CCDC85B CCDC85C CCDC88A CCDC92 CCDC93 CCNL1 CCNT2 CCNY CCSAP CCZ1 CD2BP2 CDC23 CDC26 CDC37L1 CDC42BPA CDC42BPB CDC42EP1 CDC6 CDH10 CDH8 CDH9 CDK12 CDK14 CDK16 CDK17 CDK7 CDK9 CDKL5 CDKN1B CDKN2AIP CDS2 CDV3 CELF4 CELF5 CELSR1 CELSR2 CEND1 CENPA CEP164 CEP170 CEP170B CEP41 CEP55 CEP97 CFL1 CHAMP1 CHD3 CHERP CHGB CHKB CHL1 CHM CHMP2B CHMP3 CHMP6 CHN2 CHRM1 CHRM3 CHST12 CIAPIN1 CIC CKAP4 CKB CLASP1 CLASP2 CLASRP CLCC1 CLCN6 CLEC16A CLEC2L CLINT1 CLIP1 CLIP2 CLIP3 CLMN CLNS1A CLOCK CLSTN3 CLTC CLVS1 CMTM4 CNBP CNKSR2 CNNM1 CNNM3 CNOT12 CNR1 CNTNAP1 COIL COMT COP1 COPA COPE COPS3 COQ2 CORO1A COTL1 CPD CPLX1 CPLX2 CPNE1 CPNE5 CPNE6 CPSF2 CPSF4 CR1L CRHR2 CRKL CRMP1 CROCC CRTC1 CRTC2 CRTC3 CRY2 CSDC2 CSNK1A1 CSNK1D CSNK1E CSNK1G3 CSNK2B CSPG5 CSTF2 CSTF3 CTNNA2 CTNND1 CTNND2 CTPS1 CTTN CTTNBP2 CTTNBP2NL CWC22 CX3CL1 CXADR CYB561 CYB5B CYFIP1 CYLD DAB2IP DACT3 DAGLA DAGLB DAP DBF4 DBN1 DBNL DCAF11 DCAF8 DCK DCLK1 DCLK2 DCTN1 DCX DDA1 DDAH1 DDHD1 DDI2 DDX17 DDX21 DDX4 DDX42 DDX51 DDX54 DENND1A DENND4B DENND5A DENND5B DENND6A DGKB DGKH DGKQ DHX29 DHX32 DHX9 DIDO1 DIP2B DIP2C DIRAS2 DIS3L2 DISP2 DLG1 DLG2 DLG3 DLG4 DLG5 DLGAP1 DLGAP2 DLGAP3 DLGAP4 DMTN DMWD DMXL1 DMXL2 DNAJB2 DNAJB4 DNAJC5 DNAJC6 DNAJC8 DNER DNM1 DNM1L DNM3 DNMT3A DOCK3 DOCK4 DOCK7 DOP1B DPH2 DPY19L1 DPYSL2 DPYSL3 DPYSL4 DPYSL5 DRP2 DSP DST DSTN DTD1 DTNA DTNB DUSP6 DVL3 DYNC1I1 DYNC1I2 DYNC1LI1 DYNC1LI2 DYNC2I1 DZANK1 DZIP3 EAPP EBAG9 EDC3 EDC4 EDF1 EEA1 EEF1D EEF2 EEPD1 EFHD2 EFNB1 EFNB2 EFNB3 EFR3A EFR3B EHBP1 EHD1 EHD3 EHMT1 EI24 EIF2B5 EIF2S2 EIF3A EIF3B EIF3C EIF3D EIF3F EIF3G EIF4B EIF4EBP1 EIF4EBP2 EIF4ENIF1 EIF4G1 EIF4G2 EIF4G3 EIF4H EIF5 EIF5B ELAC2 ELAVL2 ELAVL4 ELFN2 ELOA ELP1 EMD EML2 EML3 EML4 ENAH ENAM ENO1 ENO2 ENSA EP400 EPB41L4A EPN1 EPN2 EPS15 EPS15L1 ERBB4 ERBIN ERC1 ERC2 ERF ESF1 ESYT2 EVL EXOC1 EXOC2 EXOC7 EXOC8 F2R FABP7 FAF1 FAM110A FAM110B FAM114A2 FAM117B FAM131B FAM135B FAM13C FAM163B FAM169A FAM171A1 FAM171A2 FAM171B FAM181A FAM193A FAM219A FAM53C FARP1 FARP2 FASN FAT1 FAT4 FBXL20 FBXO10 FBXO41 FBXO42 FCHO2 FEZ1 FGD1 FGF12 FGF13 FGFR1 FHDC1 FHIP1B FIS1 FKBP15 FLG FLG2 FLNA FMN2 FMNL1 FMNL2 FN1 FNBP1 FNBP1L FNDC4 FOSL2 FOXK1 FOXK2 FRA10AC1 FRMD4A FRMD8 FRS2 FRY FSCN1 FSD1 FSD1L FSTL4 FTH1 FUNDC1 FXR2 FXYD7 FYN FZD3 FZR1 G3BP1 G3BP2 GAB2 GABBR1 GABBR2 GAD1 GALC GAP43 GAPVD1 GAREM1 GAS2L1 GAS7 GATAD2B GBA2 GBF1 GCC2 GCN1 GDA GDF5 GFAP GFPT1 GGA3 GGT7 GIGYF1 GIGYF2 GIT1 GIT2 GJA1 GLB1L GLCCI1 GLS GMIP GMPR2 GMPS GNAO1 GNAS GNAZ GNB4 GNG12 GNG2 GNG3 GNG4 GNG7 GNL1 GOLGA3 GOLPH3 GORASP2 GPALPP1 GPHN GPI GPKOW GPM6A GPM6B GPN1 GPR158 GPR162 GPRASP1 GPRIN1 GPRIN3 GPS1 GPSM1 GRAMD1A GRAMD1B GRIA1 GRIA2 GRIN2A GRIN2B GRIP1 GRIP2 GRIPAP1 GRK2 GRM5 GRM7 GSK3A GSK3B GTF3C4 GTPBP1 GYS1 H1-3 H1-5 H2AX HABP4 HAL HCFC1 HCN1 HCN2 HCN3 HCN4 HDAC2 HDAC4 HDAC6 HDAC9 HDGF HDGFL2 HDLBP HECTD2 HECW1 HECW2 HELZ HEPACAM HERC1 HGS HGSNAT HID1 HINT1 HMGA1 HMGCS1 HMGN1 HNRNPA0 HNRNPA1 HNRNPA2B1 HNRNPA3 HNRNPC HNRNPD HNRNPH1 HNRNPK HNRNPU HNRNPUL1 HNRNPUL2 HOMER3 HOOK3 HRH3 HRNR HSP90AA1 HSP90AB1 HSPA12A HSPA4 HSPA4L HSPBP1 HSPH1 HTATSF1 HTT HUWE1 HYCC1 HYCC2 IFT46 IGF2R IGFBP3 IGSF11 IGSF3 IGSF9B IL12RB2 ILDR2 ILF3 IMPACT INA INPP5B INPP5E INPP5F INPP5J INTS12 IQSEC1 IQSEC2 IQSEC3 IRF2BP1 IRF2BP2 IRF2BPL IRS1 IRS2 ISCU IST1 ITFG2 ITM2B ITM2C ITPR1 ITSN1 ITSN2 IWS1 JAKMIP2 JCAD JMY JPH1 JPH3 JPH4 JPT1 JUN JUND KALRN KANK4 KBTBD11 KCNA4 KCNAB2 KCNB1 KCNC1 KCNC3 KCND2 KCND3 KCNF1 KCNH7 KCNIP2 KCNK1 KCNMA1 KCNQ2 KCNQ5 KCTD12 KCTD13 KCTD16 KCTD8 KDM4B KIAA1217 KIAA1671 KIF1A KIF1B KIF20B KIF21A KIF21B KIF2A KIF3A KIF5B KIF5C KLC1 KLC2 KLC4 KLHL22 KLHL26 KLHL9 KNDC1 KPRP KRT1 KSR1 KSR2 L1CAM LAMTOR1 LARP1 LARP4B LBR LDB1 LEMD3 LEO1 LGALSL LIMA1 LIMCH1 LIMD2 LIN7B LINGO1 LLGL1 LMBRD2 LMNA LMNB1 LMNB2 LMO7 LMTK1 LMTK2 LMTK3 LRFN1 LRFN2 LRFN4 LRP6 LRRC47 LRRC4B LRRC4C LRRC57 LRRC7 LRRC8C LRRC8D LRRFIP1 LRRFIP2 LSM14A LSP1 LURAP1 LUZP1 LYSMD1 LYSMD2 LYST LZTS1 MACF1 MACO1 MACROD2 MACROH2A1 MADD MAGED2 MAGEE1 MAGI1 MAGI2 MAL2 MAP1A MAP1B MAP1S MAP2 MAP2K2 MAP2K4 MAP3K10 MAP3K2 MAP3K9 MAP4 MAP4K4 MAP6 MAP6D1 MAP7D1 MAP7D2 MAP9 MAPK1 MAPK10 MAPK3 MAPK8 MAPK8IP1 MAPK8IP2 MAPK8IP3 MAPK9 MAPKAP1 MAPKBP1 MAPRE2 MAPRE3 MAPT MARCKS MARCKSL1 MARK1 MARK2 MARK3 MARK4 MAST1 MAST3 MATR3 MB21D2 MBD3 MCF2L MCOLN1 MCRIP1 MCTP1 MDH1 MECP2 MED1 MED19 MEF2D MEPCE METTL16 METTL22 MFAP3L MFF MFSD8 MGRN1 MIA3 MICAL3 MIEF1 MIGA2 MINDY1 MINDY2 MINK1 MIOS MKRN2 MLF2 MLIP MON1A MON2 MPP2 MPP3 MPRIP MRTFA MSANTD3 MSI2 MTA1 MTA2 MTCH1 MTCL3 MTDH MTFR1L MTMR1 MTMR12 MTMR14 MTMR2 MTMR7 MTSS2 MTUS2 MTX3 MVB12B MYCBP2 MYEF2 MYH10 MYH14 MYH15 MYH9 MYL12A MYO18A MYO1F MYO5A MYO6 MYO9A MYRIP N4BP1 NACA NACAD NAMPT NANS NAP1L4 NAV1 NAV3 NBAS NBEA NCAM1 NCAM2 NCBP1 NCK1 NCKAP5L NCKIPSD NCOA5 NCOA7 NDC1 NDEL1 NDN NDRG1 NDRG2 NDRG3 NDRG4 NDUFS8 NDUFV3 NECAB2 NECAP1 NECTIN1 NEDD4 NEDD4L NEFH NEFM NELFE NEO1 NES NEURL4 NF1 NFASC NFIB NFIX NFKB2 NGEF NHEJ1 NHERF1 NHSL2 NHSL3 NLGN2 NLGN3 NME1 NMT1 NMT2 NOL12 NOLC1 NONO NOP56 NOP58 NPDC1 NPEPPS NPM1 NRBP1 NRBP2 NRCAM NRIP2 NRXN1 NRXN2 NSD2 NSF NSFL1C NSMF NSRP1 NTRK3 NTSR1 NUCB1 NUCKS1 NUDT11 NUFIP2 NUMA1 NUMB NUMBL NUP107 NUP210 NUP93 NYAP2 OBI1 OCIAD1 OGA OGFR OGFRL1 OSBP OSBP2 OSBPL11 OSBPL6 OSBPL7 OSBPL8 OSTF1 OTUD7A OTUD7B OXR1 OXSR1 PABIR1 PACS1 PACS2 PACSIN1 PACSIN3 PAFAH1B2 PAIP1 PAK1 PAK2 PAK3 PAK4 PAK5 PAK6 PALLD PALM PALM2AKAP2 PALM3 PALMD PAM PANX2 PAQR9 PARD3 PARG PARVA PAXBP1 PBDC1 PCBP1 PCDH1 PCDH17 PCDH7 PCDH8 PCDH9 PCDHAC2 PCDHGC5 PCLO PCM1 PCNP PCNX3 PCSK1N PCYT1A PCYT1B PDAP1 PDCD4 PDCD5 PDE1A PDE1B PDE2A PDE4A PDE4B PDE4D PDHA1 PDLIM2 PDLIM4 PDLIM5 PDLIM7 PDPK1 PDRG1 PDS5B PDXDC1 PEA15 PEAK1 PEBP1 PELP1 PEX1 PEX14 PEX19 PEX5L PFKFB2 PFKM PFKP PGAM1 PGK1 PGM1 PGM2L1 PGM3 PGRMC1 PHACTR1 PHACTR3 PHC3 PHF2 PHF3 PHLDB1 PHYHIPL PI4K2A PI4KA PI4KB PIK3R4 PIKFYVE PIM1 PIP4P1 PIP4P2 PIP5K1A PIP5K1C PITPNC1 PITPNM1 PITPNM2 PITPNM3 PJA1 PJA2 PKD2L2 PKN1 PKP2 PKP4 PLCB1 PLCD1 PLCH2 PLCL2 PLEC PLEKHA1 PLEKHA5 PLEKHA6 PLEKHO2 PLPP6 PLPPR1 PLPPR2 PLPPR3 PLPPR4 PLXDC2 PLXNA1 PLXNA2 PLXNA4 PMM1 PNCK PNISR PNN PNPLA2 PNPO POLR2A POLR2B PPFIA1 PPFIA2 PPFIA3 PPFIA4 PPHLN1 PPIG PPIP5K1 PPM1E PPM1H PPME1 PPP1CA PPP1CB PPP1CC PPP1R12A PPP1R12B PPP1R12C PPP1R13B PPP1R16A PPP1R18 PPP1R1A PPP1R1B PPP1R2 PPP1R21 PPP1R3D PPP1R7 PPP1R9A PPP1R9B PPP2R5A PPP2R5B PPP2R5C PPP2R5D PPP2R5E PPP3CA PPP3CB PPP4R3A PPP4R4 PPP6R1 PPP6R2 PPP6R3 PRCC PRDM11 PRDM8 PRICKLE1 PRICKLE2 PRKAA1 PRKAA2 PRKAB1 PRKAB2 PRKAG2 PRKAR1A PRKAR1B PRKAR2A PRKAR2B PRKCA PRKCB PRKCE PRKCG PRP4K PRPF31 PRPF38A PRPF40A PRPF6 PRPSAP1 PRPSAP2 PRR36 PRRC2A PRRC2B PRRC2C PRRT2 PRRT3 PSD PSD2 PSD3 PSIP1 PSMA1 PSMA3 PSMA5 PSMC3 PSMD1 PSMD2 PSMD4 PSMD9 PSMF1 PTBP1 PTDSS1 PTDSS2 PTEN PTK2 PTK2B PTMA PTPDC1 PTPN12 PTPN13 PTPRA PTPRK PTPRM PTPRN PTPRN2 PTPRZ1 PUM1 PUM2 PURB PURG PWP1 PXN PYGB PYGO2 QTRT1 R3HDM1 R3HDM2 RAB11FIP2 RAB11FIP5 RAB12 RAB31 RAB3D RAB3GAP2 RAB3IP RAB40C RAB6A RAB8A RABEP1 RABEP2 RABGAP1 RABGEF1 RABL6 RAD23A RAF1 RALBP1 RALGAPA1 RALGAPB RALGPS1 RALGPS2 RALY RANBP10 RANBP2 RANBP3 RAP1GAP RAP1GAP2 RAPGEF1 RAPGEF2 RAPH1 RASA2 RASA3 RASAL1 RASAL2 RASGRF1 RASGRP1 RASGRP2 RAVER1 RB1CC1 RBM10 RBM14 RBM15 RBM15B RBM17 RBM25 RBM26 RBM33 RBM39 RBM45 RBMX RBMXL1 RBSN RCAN3 REEP1 REEP2 RELL1 RELL2 REM2 REPS1 REPS2 RETREG2 RETREG3 RFTN1 RGS12 RGS14 RGS19 RGS20 RGS22 RGS6 RGS7 RGS8 RHBDF1 RIC1 RIC8A RIMBP2 RIMS1 RIMS2 RIMS4 RIN1 RIPOR1 RMDN2 RMDN3 RNF130 RNF14 RNF20 RNF214 RNF32 RNF6 RNMT RNPS1 ROBO1 RPAP3 RPH3A RPL14 RPL15 RPL18A RPL19 RPL22L1 RPL27A RPL6 RPLP0 RPLP1 RPLP2 RPS2 RPS27L RPS28 RPS3 RPS6 RPS6KA4 RPS6KC1 RPTOR RRAGC RRAS RRAS2 RRBP1 RRP1 RSPH1 RSRC1 RSRC2 RTKN RTN1 RTN3 RTN4 RUFY3 RUNDC3A RUNDC3B RUSC2 RYR2 SACS SAFB SAMD14 SAMD4B SAMD8 SARM1 SBF1 SCAF1 SCAMP1 SCAMP3 SCAPER SCFD1 SCG2 SCG3 SCG5 SCN1A SCN2A SCRIB SCRN1 SDCCAG8 SEC16A SEC23IP SEC31A SEC61B SELENON SEMA4C SEMA4D SEMA4F SEMA6A SEMA6D SENP3 SENP6 SERBP1 SERINC1 SERTM1 SETD3 SF1 SF3B1 SF3B2 SFR1 SFSWAP SGIP1 SGPP1 SGSM1 SGTA SGTB SH2B1 SH3BGRL2 SH3BP5L SH3GLB2 SH3KBP1 SH3PXD2A SH3PXD2B SH3RF3 SHANK1 SHANK2 SHANK3 SHC3 SHF SHISA6 SHISA7 SHISA9 SHROOM2 SIK3 SIPA1L1 SIPA1L2 SIPA1L3 SIRT2 SKIC2 SKP1 SLA SLAIN1 SLAIN2 SLC12A5 SLC12A6 SLC15A2 SLC16A1 SLC16A2 SLC16A7 SLC19A2 SLC1A1 SLC1A2 SLC1A4 SLC20A1 SLC22A17 SLC23A2 SLC24A2 SLC25A11 SLC25A46 SLC2A1 SLC2A13 SLC2A8 SLC30A1 SLC32A1 SLC38A1 SLC38A3 SLC39A7 SLC43A2 SLC4A10 SLC4A3 SLC4A4 SLC4A7 SLC4A8 SLC6A1 SLC6A11 SLC6A17 SLC6A8 SLC7A13 SLC7A14 SLC7A6 SLC7A8 SLC8A1 SLC8A2 SLC9A1 SLC9A6 SLTM SLX4 SMAP2 SMARCA2 SMARCC1 SMARCC2 SMC3 SMG9 SMIM13 SMN1 SMPD3 SNAP23 SNAP91 SNAPIN SNCAIP SND1 SNPH SNRK SNRNP70 SNTA1 SNTB2 SNW1 SNX17 SNX2 SNX25 SNX29 SNX30 SNX8 SON SORBS1 SORBS2 SORT1 SOS1 SOWAHC SPAG9 SPARCL1 SPAST SPATS2 SPECC1 SPECC1L SPEG SPHK2 SPHKAP SPIRE1 SPIRE2 SPP1 SPTAN1 SPTB SPTBN1 SPTBN4 SQSTM1 SRC SRCIN1 SREK1 SRF SRGAP1 SRGAP2 SRGAP3 SRP72 SRPK1 SRPK2 SRR SRRM1 SRRM2 SRRM3 SRRM4 SRRT SRSF1 SRSF10 SRSF11 SRSF12 SRSF2 SRSF3 SRSF4 SRSF6 SRSF7 SSH2 SSR3 SSRP1 SSTR1 ST18 STAC2 STARD10 STARD7 STAT3 STIM1 STIM2 STIP1 STK24 STK32C STK39 STMN1 STMN2 STMN3 STMN4 STOM STRIP1 STRIP2 STRN3 STRN4 STT3B STUB1 STX12 STX17 STX1A STX1B STX7 STXBP1 STXBP5 STXBP5L SUDS3 SULF2 SULT4A1 SUMO1 SUPT5H SV2A SVOP SYN1 SYN2 SYN3 SYNE1 SYNGAP1 SYNJ1 SYNM SYNPO SYT11 SYT17 SYT2 SYT5 SYT7 SYT9 SYTL1 SYVN1 SZRD1 SZT2 TAB1 TAB3 TACC1 TACC2 TAF12 TAF9B TAGLN3 TALDO1 TAMALIN TANC1 TANC2 TAOK1 TARBP2 TARS1 TBC1D1 TBC1D10B TBC1D12 TBC1D22B TBC1D24 TBC1D4 TBC1D5 TBCK TCEA1 TCEAL3 TCF20 TCF4 TCOF1 TCP1 TCP11L1 TDRP TENM4 TERF1 TERF2IP TEX2 TGFBRAP1 THOC2 THOC5 THOP1 THRA THRAP3 THUMPD1 TIAM1 TJP1 TJP2 TKT TLCD3B TMCC1 TMCC2 TMED8 TMEFF1 TMEFF2 TMEM11 TMEM127 TMEM131 TMEM132A TMEM132E TMEM151A TMEM151B TMEM163 TMEM169 TMEM184B TMEM245 TMEM25 TMEM45A TMEM74 TMEM74B TMEM94 TMF1 TMPO TMSB4X TMX1 TNFRSF19 TNFRSF21 TNIK TNR TNS1 TNS3 TOM1 TOM1L1 TOM1L2 TOMM70 TOP2B TP53BP1 TPD52 TPD52L1 TPD52L2 TPH1 TPPP TPR TPRG1L TRA2A TRA2B TRAPPC10 TRAPPC12 TRAPPC8 TRAPPC9 TRIM2 TRIM28 TRIM3 TRIM32 TRIM33 TRIM36 TRIM46 TRIM67 TRIM9 TRIO TRIOBP TRIP11 TRIP12 TRPM7 TSC1 TSC2 TSC22D3 TSC22D4 TSNAX TSPYL2 TSPYL4 TSSC4 TTBK1 TTBK2 TTC3 TTC7B TTC9 TTC9B TTLL12 TTLL7 TTN TTYH3 TUBA1B TUBA4A TUBB TUBGCP2 TVP23B TYRO3 U2AF2 UBA1 UBAP2L UBE2J1 UBE2O UBE2QL1 UBE3A UBE3B UBE4B UBL7 UBR4 UBR5 UBXN1 UBXN2B UBXN6 UEVLD UFD1 ULK1 ULK2 UNC119 UNC13A UNC5A UNC5C UNC80 UNKL UQCRC1 URB2 USO1 USP10 USP14 USP20 USP21 USP24 USP31 USP32 USP47 USP5 USP6NL USP8 USP9X UTP18 UTRN VAC14 VAMP2 VAPA VCL VCP VCPIP1 VDAC1 VDAC3 VGF VIM VIPAS39 VMA22 VMP1 VPS13C VPS13D VPS26A VPS26B VPS35 VPS37D VPS50 VPS51 VPS53 VPS9D1 VTI1B WAC WAPL WASF1 WASF3 WASHC4 WASL WDFY3 WDR11 WDR20 WDR26 WDR33 WDR37 WDR41 WDR44 WDR47 WDR59 WDR7 WDR77 WDR81 WDTC1 WFS1 WIPF2 WIPF3 WIPI2 WNK1 WNK2 WRAP53 WRNIP1 WWP2 XKR4 XKR7 XPO6 XRCC1 XRN2 YAP1 YARS1 YBX1 YBX3 YES1 YTHDC1 YWHAE YWHAG ZBED5 ZBTB16 ZBTB18 ZBTB20 ZC2HC1A ZC3H12B ZC3H13 ZC3H14 ZC3H18 ZC3H4 ZC3HC1 ZDBF2 ZDHHC5 ZDHHC8 ZFAND2B ZFHX4 ZFP36L1 ZFYVE19 ZMYND8 ZNF318 ZNF483 ZNF609 ZNF638 ZNF687 ZNRF2 ZRANB2 ZSWIM8 ZW10 ZWINT ZYX ZZEF1
